Paper: PMC8010357
Gene lists read by software from the paper's tables and supplementary files (Rummagene). Names were converted to human gene symbols, whatever the organism studied; row order is not kept.

Column: v1.xml-Table_4-eQTL-modulated_expression_by_any_credible_set_variant
Genes (7): GNE, UMOD, PDILT, CD72, WDR72, GALNTL5, PRKAG2
